Gene lists read by software from the paper's tables and supplementary files (Rummagene). Names were converted to human gene symbols, whatever the organism studied; row order is not kept.

Genes (10): ETV6, TP53, NPM1, CBL, RUNX1, CEBPA, NRAS, TET2, ASXL1, DNMT3A
Column: cjh-41-09-731.nxml--基因名称
Caption: 2. 基因突变分析：两组患者基因突变分析结果见**表2**  初诊急性髓系白血病（AML）伴和不伴骨髓纤维化（MF）患者的基因突变结果分析［例（％）］FLT3-ITDNPM1C-KITCEBPADNMT3AIDHTET2RUNX1ASXL1TP53NRASSFCBLETV6JAK2-V617F

Paper: PMC7595873
